Paper: PMC2586300
Source: Rummagene, which extracts columns of genes from supplementary tables. Genes are given as human symbols even where the study used another organism, and not in the table's order.

Column: v1.xml-Table_1-Gene_Name
Genes (8): SLC7A6 SLC38A3 SLC38A2 LAT2 SLC1A5 SLC1A4 SLC38A5 SLC38A1
